Source: Rummagene, which extracts columns of genes from supplementary tables. Genes are given as human symbols even where the study used another organism, and not in the table's order.

Genes (11): MAST2, ARPIN, AMBP, MBL2, GTF2I, PAM16, ARMC1, LCN2, SH3YL1, SKIL, ATL3
Column: jpm-10-00183.nxml--Abb
Caption: allowed us to identify 984 proteins in total, of which 21 were differentially expressed (**Table 3**)  Differentially expressed proteins identified by isobaric tags for relative and absolute quantitation (iTRAQ). Accession number (AccN), protein name and abbreviation (Abb.) according to Uniprot database. N: number of unique peptides. Zq: mean of log2-ratios expressed in form of the standardized variables for two replicatesCFAHPLMNAMBPMBL2HPTRDIACNGALTIM16D6RF35DYH3AN30ASKILARPINMAST2GTF2IATL3ARMC1ORML3SH3YL1S10A8H0YGM0

Paper: PMC7720149
